Gene lists read by software from the paper's tables and supplementary files (Rummagene). Names were converted to human gene symbols, whatever the organism studied; row order is not kept.

Genes (9): TXN, CRP, SOD2, ADIPOQ, ADORA1, CTNNB1, IL6, NOS1, NGF
Column: fgene-12-607690.nxml--Gene_Name
Caption: for MI. We presented the major results of the meta-analysis and MLR analysis in **Table 2**  Meta-analysis and Multiple Linear Regression analysis resultsADIPOQADORA1CRPCTNNB1IL6NGFNOS1SOD2TXN

Paper: PMC8211423
